Paper: PMC10582084
Source: Rummagene, which extracts columns of genes from supplementary tables. Genes are given as human symbols even where the study used another organism, and not in the table's order.

Column: 41598_2023_42178_MOESM5_ESM.xlsx-OST_complex_clinvar_result-Unnamed_1
Caption: patients. Notably, several other OST genes are also mutated in CDG patients (Supplementary Table **3**)  Supplementary Table 3
Genes (5): STT3A, RPN2, MAGT1, TUSC3, STT3B
